Gene lists read by software from the paper's tables and supplementary files (Rummagene). Names were converted to human gene symbols, whatever the organism studied; row order is not kept.

Genes (48): AFF3, AGR3, AKIP1, APAF1, APC, APP, AXIN1, BCAS1, BCL2L1, BMP4, BTC, CADM1, CAPN3, CASP10, CASP8, CCNE1, CHEK2, F3, FANCA, FGFR1, FGFR2, FN1, GATA3, HEMK2, HSCB, INSR, KITLG, LGALS9, LIG3, LIG4, MCL1, NRG1, NUP98, PCSK6, POLB, POLI, PTPN13, PTPRB, RUNX2, SHC1, SHMT1, SYK, SYNE2, TOPBP1, TSSC4, TUBA4A, UTRN, VLDLR
Column: supp_gkt1287_nar-01907-met-g-2013-File010.xls-Suppl_Table_1-Unnamed_0
Caption: Supplementary Data

Paper: PMC3973305
